Source: Rummagene, which extracts columns of genes from supplementary tables. Genes are given as human symbols even where the study used another organism, and not in the table's order.

Genes (413): ABCE1 ABL2 ABTB1 ACSL3 ACSS1 ADAM19 ADAMTS19 ADGRG3 ADRA2B AGPAT3 AMBN AMELY ANHX ANKFY1 AP1AR AP3S2 APOA5 ARHGEF12 ARMH3 ARPIN ASB5 ASPM ATP5MK ATP6V0A1 AUNIP AURKB AWAT2 BANF1 BATF3 BCKDHA BICRAL BTRC BUB1 C11orf24 C17orf113 C19orf53 C4orf46 CALCOCO1 CAMTA2 CARF CARNMT1 CAVIN4 CBX7 CCNA2 CCNB1 CCNDBP1 CCT3 CD163L1 CDA CDC20 CDC25A CDCA3 CDCA5 CEBPB CENPE CENPF CENPI CENPW CGNL1 CHEK1 CHMP3 CIP2A CIRBP CKAP2L CLSPN CMAS CNNM3 CNPY2 COL2A1 COX5B COX6B1 CRYBG3 CSNK1G1 CSNK2A2 CSNK2B CSRP3 CTCFL CTSV CWC15 CYB561D1 CYTH1 DBF4 DDIAS DDX5 DDX54 DELE1 DEPDC1 DEPDC1B DGKK DIS3L DLD DLGAP5 DNAAF9 DNAJC2 DNMT3B DOCK9 DRAP1 EIF3E EIF3H EIF3I EIF4E1B EIF4EBP2 EIF4ENIF1 EIF5A EMG1 EP300 ERCC6L ERMAP EZH1 FAM13B FAM177B FAM193A FAM219B FAU FBXO38 FGA FGFBP1 FIGN FOXC2 FRMD1 FRRS1L FST GADD45GIP1 GANC GBF1 GCLC GDF6 GGT7 GIGYF2 GINS3 GOLT1B GPX8 GRM8 GRPR GTF2I GUK1 GULP1 H1-1 H1-3 H1-4 H1-5 H2AC11 H2AC12 H2AC13 H2AC14 H2AC16 H2AC17 H2AC20 H2AC21 H2AC4 H2AC7 H2BC10 H2BC11 H2BC13 H2BC14 H2BC17 H2BC3 H2BC6 H3C1 H3C11 H3C12 H3C13 H3C4 H3C8 H4C1 H4C13 H4C2 H4C3 H4C4 H4C6 HASPIN HDHD2 HELQ HHIPL2 HMGA1 HNRNPA1 HOMER1 HRH2 IBSP IFRD1 IGIP IL17C IL6R IMPDH2 INO80 INSRR JADE2 JMJD6 JMJD7-PLA2G4B KAT2B KAT6B KCTD18 KCTD3 KCTD7 KDM3B KIF14 KIF15 KIF2C KIFC1 KLF13 KLHL18 KNL1 KRT40 LAMC1 LAMC2 LDB1 LIN28A LIPG LYPD1 LYPD5 MAP3K3 MAT2A MCM10 MET METAP2 MFSD2B MOAP1 MOS MPHOSPH8 MR1 MRGPRX1 MRPL17 MRPL27 MRPL39 MRPL47 MRPS15 MRPS27 MRPS9 MSGN1 MTREX MYBL1 MYBPH MYCN NAA10 NAA15 NACA NAMPT NCAPD3 NCAPG NCAPG2 NCAPH NDC80 NDP NDUFA11 NDUFAF2 NDUFS5 NECTIN3 NICN1 NIPAL3 NISCH NME1 NOCT NOPCHAP1 NOVA1 NPFFR1 NR3C2 NUP205 NUTF2 NXT1 OC90 OLAH OPN4 OR10H1 OR4M1 OR5AL1 OR8J3 P3R3URF PA2G4 PARP16 PARP4 PFDN2 PFDN4 PFDN6 PGM2 PITPNM3 PKMYT1 PLEKHM1 PLK1 PLK4 PNMA5 PNPT1 POLE4 POLR1H POLR2G POLR2J POP1 POP7 PPA1 PPID PRAMEF1 PRPF8 PSKH2 PSMB4 PSMB7 RALGAPA2 RALGPS1 RAPGEF2 RBFOX3 RBM46 RCN1 RD3 RFFL RGS20 RHOF RLBP1 ROMO1 RPL14 RPL22 RPL30 RPL35 RPL36A RPL37 RPL39 RPL7 RPL7A RPS21 RPS23 RRS1 RUMY1 S100A11 S100A5 SAP30L SARM1 SCAF4 SCML2 SEC24C SEC61B SEL1L3 SELENOH SEM1 SET SETDB2 SF3A1 SH2B2 SHCBP1 SIDT2 SIGMAR1 SIN3A SLC13A3 SLC17A7 SLC26A4 SLC35G1 SLC38A9 SLC41A1 SLC4A10 SLCO4A1 SMC3 SMYD4 SNAI1 SNRPF SNRPG SNX1 SNX30 SON SPAG5 SPATA31A5 SPG11 SPHKAP SRM STAM STRIP2 SYT10 TADA2B TAFA3 TBC1D17 TCF20 TEC TEF TEP1 TEX2 THOP1 TMEM223 TMIGD1 TMSB10 TNPO1 TNPO3 TOMM5 TPX2 TRH TRIM71 TSPYL1 TTC3 TUBA3E TUBGCP4 UBL5 UHRF1 UNC119B UQCR11 USP8 UTS2R VPS39 VTI1A VWA2 WDHD1 WDR37 WDR45B WHAMM XPC XPO5 XPOT ZNF280B ZNF286A ZNF324B ZNF365 ZNF540 ZNF592 ZNF609 ZNF658 ZNF679 ZNF695 ZNHIT1 ZP3 ZSCAN29
Column: mmc2.xlsx-Table_S11_mRNA_tRDFs-Table_S11_mRNA-tRDFs_correlation_analysis_results_using_Pearson_Correlation
Caption: (LUSC) cohort contained 478 patients and 44 healthy samples. Patients’ information was summarized in **Table S1**  Document S2. Tables S1–S17

Genes (1994): A2M A2ML1 AAAS AAK1 AATF ABCC5 ABCD4 ABCE1 ABHD1 ABHD10 ABHD16A ABHD17A ABLIM1 ABO ABTB1 ABTB3 ACAA2 ACACB ACADVL ACAP2 ACAP3 ACAT2 ACCS ACOXL ACRBP ACSF3 ACSM2A ACSM6 ACSS1 ACTB ACTG1 ACTL6A ACTN1 ACTR1B ACTR3 ACY3 ADA ADAM19 ADAM23 ADAMTS6 ADAMTSL1 ADCY6 ADGRG3 ADIPOQ ADIPOR2 ADISSP ADM5 ADRA1B AEBP2 AFM AFP AGAP6 AGMAT AGPAT1 AGPAT3 AGPAT4 AGTR1 AGTR2 AHSG AIM2 AKAP17A AKAP8L ALB ALDOA ALG3 ALOX12 ALYREF AMDHD2 AMELY AMY1A AMY1B AMY1C ANAPC11 ANAPC2 ANAPC5 ANGEL1 ANGPT4 ANGPTL8 ANK3 ANKMY1 ANKRD1 ANKRD12 ANKRD13B ANKRD13D ANKRD33 ANKRD55 ANKRD62 ANKS3 ANKZF1 ANO3 ANO4 ANO9 ANP32B ANTXRL AP1G2 AP2M1 AP2S1 AP3S1 AP5Z1 APBB3 APCDD1L APELA APH1A APOA1 APOA2 APOB APOC3 APOH APOM APOO APPL2 ARFGEF3 ARHGAP22 ARHGAP36 ARHGAP4 ARHGEF17 ARID3C ARID5B ARL4C ARL5C ARL6IP4 ARMC5 ARMH3 ARPC3 ARRDC1 ARSA AS3MT ASAH1 ASB16 ASF1B ASGR1 ASGR2 ASPM ASTL ATAD3B ATF5 ATF7-NPFF ATF7IP ATG16L2 ATG4B ATG4C ATG4D ATG9B ATP2B2 ATP5MC2 ATP5MK ATP5PD ATP6V0A4 ATP6V1E2 ATRAID ATXN1 ATXN7L3 AUNIP AURKA AURKAIP1 AURKB B3GNT5 BANF1 BCCIP BCL2L2 BCS1L BEND6 BGLAP BHMT BICD2 BICDL2 BIN3 BIRC5 BLM BMAL2 BMF BMPR2 BOC BOLA3 BOP1 BRCA1 BRICD5 BRIP1 BRPF3 BTBD18 BTD BUB1 BUB3 BUD31 C10orf90 C11orf52 C11orf71 C12orf43 C12orf75 C16orf86 C16orf90 C17orf58 C19orf44 C19orf53 C19orf84 C1QL4 C1QTNF9B C1orf159 C20orf96 C2orf72 C2orf80 C3orf62 C4B C5orf15 C7orf57 C8G C9orf152 CA9 CACNA2D2 CALCOCO1 CALML3 CAMTA1 CAMTA2 CAPN10 CARD9 CARF CARM1 CARS1 CASC3 CASZ1 CAT CAVIN1 CBX3 CBX7 CC2D1A CCAR1 CCDC159 CCDC24 CCDC34 CCDC43 CCDC57 CCDC59 CCDC61 CCDC77 CCDC85B CCDC86 CCDC9B CCER2 CCIN CCL21 CCL7 CCNA2 CCNB1 CCNB2 CCNDBP1 CCNE1 CCNL2 CCR10 CCS CCT4 CCT6A CCT7 CCT8 CD320 CD38 CD59 CD70 CD82 CDA CDC20 CDC25C CDC37 CDC45 CDC6 CDCA2 CDCA3 CDCA4 CDCA5 CDCA8 CDCP1 CDHR1 CDK1 CDK10 CDK2 CDK2AP1 CDK3 CDK5RAP3 CDKL5 CDKN2A CDKN3 CDS2 CDSN CDT1 CDV3 CDY2B CDYL CEACAM16 CELA3B CELSR1 CENPA CENPE CENPH CENPI CENPK CENPL CENPM CENPN CENPO CENPP CENPQ CENPT CENPU CENPW CEP55 CERK CERKL CES2 CES4A CFAP119 CFAP20DC CFHR1 CFHR2 CFL1 CGAS CGB5 CGNL1 CHAF1B CHAMP1 CHCHD6 CHKB CHRM4 CHRNB4 CHST13 CHTF18 CIAO3 CIART CIB3 CIMAP1B CIMAP1D CIP2A CIRBP CISD2 CISD3 CKAP2L CKMT2 CKS1B CKS2 CLASRP CLDN1 CLEC3A CLK3 CLPB CLSTN1 CLTA CMSS1 CNBP CNGA2 CNNM1 CNOT6L CNP CNPY3 CNTN1 COA4 COA6 COASY COL26A1 COL6A1 COL6A2 COLEC11 COPB2 COPS7A COQ3 CORO1C COX17 COX5B COX6B1 COX7A2L COXFA4L3 CP CPB2 CPN1 CPNE4 CPSF3 CPT1B CREB3L3 CRH CRNN CRTAP CRTC1 CRY2 CSAD CSHL1 CSMD3 CSNK1A1 CSNK2B CSPG4 CSTF2T CTCFL CTXN3 CUL2 CWC15 CWC25 CXCL14 CXCL5 CXXC1 CXorf51B CYB561D1 CYB5B CYCS CYP2A13 CYP2E1 CYTH2 D2HGDH DAB2IP DAPL1 DARS1 DAZ4 DBF4 DBF4B DBH DBN1 DBNDD2 DCAF13 DCK DCLRE1A DCP1B DCPS DCTPP1 DCUN1D5 DDX17 DDX50 DDX53 DDX56 DEF8 DEFB109B DEFB110 DEFB132 DELE1 DENND1B DENND4B DEPDC1 DEPDC1B DFFA DGKG DGKI DGKQ DGUOK DHCR7 DHPS DHRS1 DHX58 DIAPH3 DLGAP5 DMAP1 DMPK DMWD DNAAF9 DNAH1 DNAJA1 DNAJB4 DNAJB5 DNAJC5G DNER DNTTIP1 DNTTIP2 DOCK7 DPAGT1 DPF2 DPF3 DPH1 DPH7 DPP9 DPPA3 DPPA4 DPY30 DRAP1 DTD1 DTL DTYMK DUOX1 DUS3L DUSP22 DUSP3 DVL3 DXO E2F7 E4F1 EBNA1BP2 EBP ECE2 ECHDC2 EDC3 EDDM13 EFNB1 EFTUD2 EGFL8 EGLN1 EIF1 EIF1AD EIF2B2 EIF2S2 EIF3F EIF3H EIF3I EIF3M EIF4G1 EIF4G2 EIF5A EIF5B ELAVL2 ELK3 ELMOD3 ELOB ELOC ELP6 EMC1 EME2 EMG1 EMID1 EMP3 EMX2 ENGASE ENO1 EPHB2 EPHX2 EPO EPOP EPOR ERC1 ERCC1 ERCC2 ERCC6L ERF ERH ERICH1 ERLIN1 ERO1A ERVW-1 ESM1 ESPL1 ESRRA EVI5 EWSR1 EXD3 EXO1 EXOC1L EXOSC3 EZH1 F13B F2 F9 FAAP100 FAHD2A FAM131A FAM162A FAM171A2 FAM180A FAM193B FAM219B FAM229A FAM234B FAM43A FAM53B FANCB FANCI FARSB FASTK FBL FBLN5 FBN3 FBXL14 FBXL15 FBXL8 FBXO17 FBXO27 FBXO31 FBXO41 FBXO42 FBXO45 FBXO47 FCHSD1 FDX2 FEN1 FERRY3 FGD3 FGD5 FGF17 FGF5 FGFR3 FGL2 FHIP1B FHIP2B FHL3 FHOD3 FIBIN FJX1 FKBP10 FKBP4 FLG FLNC FLYWCH1 FOXD1 FOXE1 FOXL2 FOXM1 FOXN1 FOXRED1 FPGS FRAT1 FRG2C FRMD6 FRY FSCN1 FSIP2 FUCA2 FXN FXR1 FXYD7 FYTTD1 G6PC1 G6PC3 GABRG1 GABRQ GADD45GIP1 GAGE12C GANC GAPDH GAR1 GARIN1B GARS1 GATA6 GATAD2A GATM GBE1 GCGR GCK GDPD2 GEMIN6 GEMIN7 GFPT2 GGA1 GGH GH2 GIGYF1 GINS3 GINS4 GIP GJA3 GJA8 GJC3 GK3 GLI4 GLIPR1 GLO1 GLRX2 GLRX3 GLT1D1 GLYCTK GMPS GNAT3 GNB1 GNGT2 GNPNAT1 GOLGA8R GOLT1B GORASP1 GOT1L1 GPAT4 GPC6 GPN1 GPR146 GPR173 GPR176 GPR18 GPR19 GPR21 GPR22 GPR52 GPR82 GPS2 GPX2 GPX8 GRIA4 GRIK2 GRK5 GSAP GSTA2 GSTA3 GTF2H4 GTF2IRD2 GTPBP6 GTSE1 H1-1 H1-3 H1-4 H1-5 H2AC11 H2AC12 H2AC13 H2AC14 H2AC16 H2AC17 H2AC20 H2AC21 H2AC4 H2AJ H2AX H2AZ1 H2BC10 H2BC13 H2BC14 H2BC17 H2BC3 H2BW2 H3C1 H3C11 H3C12 H3C13 H3C7 H4C1 H4C13 H4C2 H4C3 H4C4 H4C5 H4C6 HAO1 HAPLN3 HAS2 HAVCR1 HCAR2 HDAC10 HDDC3 HEBP1 HEMK1 HENMT1 HERC1 HEXIM2 HIC1 HIGD1C HIP1R HJURP HLA-DQB2 HLTF HMBS HMGA1 HMGB2 HMMR HNRNPC HNRNPK HOOK2 HOXA9 HPRT1 HRAS HRG HRH1 HS3ST3A1 HS6ST3 HSF4 HSPA4 HSPE1 HTR6 HYCC2 HYI IBA57 ICMT IDH1 IDUA IFFO1 IFI30 IFI35 IFIT1 IFITM5 IFNA1 IFNA2 IFNA8 IFNK IFT140 IGF2BP2 IGF2R IGHMBP2 IGSF5 IKBIP IL2 IL5 INCA1 ING5 INO80 INO80B INO80E INPP5E INPPL1 INSYN2B INTS11 INTS13 INTS6 IPO7 IQCF5 IQCM IQCN IRF3 ISY1 ITGA2B ITGA5 ITGA9 ITGAV ITIH1 ITPA ITPR1 IZUMO3 JARID2 JMJD7-PLA2G4B JPT1 JUP KASH5 KAT2A KCNA2 KCNAB2 KCNG1 KCNIP4 KCNJ13 KCNMA1 KCNQ2 KCTD5 KCTD6 KCTD7 KDM1A KIAA0319L KIAA0513 KIAA1191 KIAA1210 KIAA1549L KIF11 KIF12 KIF13B KIF14 KIF15 KIF18A KIF18B KIF1C KIF20A KIF22 KIF23 KIF2C KIF4A KIFC2 KIR3DL2 KLC3 KLC4 KLF13 KLHDC4 KLHL1 KLHL10 KLHL11 KLHL14 KLHL17 KLHL33 KLHL36 KLHL4 KLHL7 KMT5A KMT5C KNSTRN KPNA2 KPNA4 KRI1 KRT13 KRT15 KRT38 KRT4 KRT5 KRT76 KRT77 KRT83 KRTAP1-1 KRTAP10-12 KRTAP13-3 KRTAP16-1 KRTAP19-7 KRTAP24-1 KRTAP29-1 KRTAP4-11 KRTAP5-3 KTI12 L1CAM LAMB2 LAMP5 LANCL2 LARP6 LASP1 LAT LBP LCAT LCE1A LCE1B LCE1C LCE3A LCE5A LDAF1 LDB1 LDLRAD1 LDLRAD3 LEFTY1 LENG8 LETM2 LGALS1 LGALS14 LGR5 LHX1 LIME1 LIN7B LIN9 LINGO2 LIPT2 LLGL1 LMAN2L LMBR1L LMNB2 LMNTD2 LNPEP LOC101929773 LPIN3 LPP LRCH4 LRG1 LRIT2 LRRC14 LRRC27 LRRC28 LRRC30 LRRTM1 LRRTM2 LSG1 LSM12 LSM3 LSM5 LSM6 LSS LY6D LY96 LYAR LYG1 LYPLA1 LYRM1 LYZL2 LZTS2 M6PR MAB21L2 MAD2L1 MAD2L2 MADD MAGEA11 MAGEB1 MAGEC1 MAGOHB MAIP1 MAMDC4 MAML3 MAMSTR MAN2C1 MAP3K2 MAP3K7 MAP4K4 MAP7D1 MAP7D3 MAPK13 MAPK15 MAPK8IP3 MAPKAP1 MAPKAPK3 MARCHF1 MARK4 MAST1 MASTL MAT1A MATCAP1 MATCAP2 MB21D2 MBNL2 MCFD2 MCM10 MCM2 MCM4 MCM6 MCTS1 MCTS2 MDM2 MED24 MEIOB MELK MEMO1 METTL17 METTL22 METTL24 METTL5 METTL8 MFAP2 MFAP5 MFN2 MFSD2B MIB2 MICA MICAL1 MIF MIGA2 MIIP MINDY2 MINK1 MIS18A MIX23 MKI67 MLF2 MLLT6 MLST8 MLX MLYCD MMP14 MMP23B MNMIP1 MOAP1 MOGS MORF4L2 MPG MPP2 MPP3 MPP4 MRGBP MRNIP MROH1 MROH2B MROH5 MRPL11 MRPL12 MRPL13 MRPL15 MRPL17 MRPL22 MRPL3 MRPL37 MRPL39 MRPL45 MRPL46 MRPL47 MRPL51 MRPL58 MRPS10 MRPS11 MRPS12 MRPS15 MRPS17 MRPS22 MRTO4 MSANTD3 MSL1 MST1 MSX1 MT1B MT1E MT2A MTA1 MTAP MTARC2 MTCH1 MTFR2 MTG1 MTHFD2 MTHFR MTMR10 MTURN MUS81 MXD3 MYBL2 MYBPC3 MYC MYH13 MYH15 MYH4 MYH8 MYL5 MYL7 MYO18B MYO3A MYPOP MZF1 NAA10 NAA50 NAA80 NABP2 NACA NACC1 NADSYN1 NANOS2 NAP1L3 NAT10 NATD1 NAV3 NBEAL2 NBPF12 NBPF3 NCAPD2 NCAPG NCAPH NCBP2 NCBP2AS2 NCK2 NCR2 NCS1 NDC80 NDST2 NDUFA12 NDUFA9 NDUFAF2 NDUFAF4 NDUFB4 NDUFV1 NEIL1 NEIL3 NEK2 NELFE NEU1 NEU4 NEURL3 NEURL4 NEUROD2 NFIB NFKBID NFKBIL1 NFU1 NICN1 NIF3L1 NIFK NIPAL3 NIPSNAP2 NISCH NKIRAS2 NKX2-3 NKX6-1 NLRP1 NLRP4 NMD3 NME1 NMNAT1 NMT1 NOC3L NOL11 NOL12 NOLC1 NOP2 NOP56 NOPCHAP1 NOXA1 NPAP1 NPEPL1 NPFFR1 NR1H3 NR3C2 NRARP NRIP3 NT5C3B NT5DC3 NTMT2 NTRK2 NUBP2 NUCLEOLIN NUDT1 NUDT11 NUDT22 NUF2 NUFIP1 NUMBL NUP37 NUPR1 NUSAP1 NUTF2 NXF2B NXPE3 NYAP1 OAF OAS1 OIP5 OLA1 ONECUT1 OPA1 OPRPN OR10A2 OR10A4 OR10A5 OR10G3 OR10Z1 OR1L3 OR1L4 OR1L6 OR2B3 OR2H2 OR4A15 OR4C13 OR4K1 OR4M1 OR4N5 OR4S1 OR51A2 OR51A4 OR5D18 OR5H14 OR5T3 OR6C65 OR6C70 OR6X1 OR8J3 OR9A4 OR9Q2 ORC6 OSBPL8 OSGEP OSGEPL1 OSTC OTUB1 P3H4 PA2G4 PABPC1L PACS2 PAH PAICS PAK2 PAM16 PAN2 PANK4 PAQR9 PARD6G PARK7 PARL PARP10 PARPBP PAX2 PAX3 PAX8 PCBP2 PCCB PCDH19 PCDH8 PCDHGC5 PCED1A PCGF2 PCK1 PCLAF PCNX3 PDCD11 PDCD5 PDE1B PDIA4 PDLIM4 PDLIM7 PDSS1 PDZD11 PDZD2 PEDS1-UBE2V1 PEX10 PEX14 PEX5 PFDN1 PFDN2 PFDN4 PFKM PFN2 PGAM1 PGAM4 PGF PGP PGPEP1 PGS1 PHB2 PHC2 PHC3 PHF1 PHF13 PICK1 PIDD1 PIK3IP1 PIN1 PIP5K1B PIPOX PITHD1 PITPNM3 PITX1 PKD1 PKMYT1 PLA1A PLA2G6 PLAU PLCB2 PLCXD1 PLCZ1 PLEK2 PLIN3 PLK1 PLK4 PLOD1 PLOD2 PLSCR1 PLSCR5 PLXNB1 PML PNKP PNMA1 PNO1 PNPT1 POC1A POC1B POFUT4 POGLUT1 POLD3 POLL POLM POLQ POLR1E POLR1G POLR2F POLR2J POLR3G POMT1 POP1 POP7 POU5F1B POU5F2 POU6F2 PPAT PPCDC PPFIBP2 PPIA PPIAL4F PPIAP60 PPID PPIH PPIL1 PPOX PPP1CC PPP1R12C PPP2CA PPP2R3B PPP2R5C PPP4C PPP6R2 PQBP1 PRAMEF26 PRC1 PRCD PRDM16 PREB PRELID1 PRICKLE4 PRIM2 PRKCI PRM3 PRODH2 PROK2 PRPF19 PRPF4 PRPF40B PRR11 PRR16 PRR19 PRR22 PRR23D2 PRR32 PRRC2A PRRX1 PRSS48 PRSS53 PSAT1 PSENEN PSMA4 PSMA5 PSMB1 PSMB11 PSMB2 PSMB3 PSMB4 PSMB7 PSMC3 PSMC4 PSMD10 PSMD11 PSMD12 PSMD14 PSMD2 PSMD3 PSME3 PTDSS1 PTDSS2 PTEN PTGES2 PTGES3 PTGES3L PTGS2 PTK2B PTMS PTOV1 PTPN5 PTPN6 PTPRF PTS PTTG1 PWP1 PYGL PZP QPCTL QPRT QTRT1 R3HDM1 RAB11FIP2 RAB11FIP4 RAB17 RAB23 RAB24 RAB5C RAB5IF RAB7A RABEP2 RAC3 RACGAP1 RAD1 RAD23A RAD51 RAD51AP1 RAD54B RAD54L RAD9A RAET1L RAI2 RALGAPA2 RALGPS1 RAN RAP1GDS1 RAP2B RAPGEF4 RASL10A RBBP4 RBCK1 RBM10 RBM5 RBMY1E RBMY1F RBP1 RD3 RDH8 RDM1 RECQL REDIC1 REL REN RER1 REX1BD RFC2 RFC4 RFX8 RGL3 RGS10 RHBDD3 RHEBL1 RHEX RHNO1 RHOT2 RHPN1 RIC8A RING1 RIPK2 RLIG1 RNASEH2A RNF123 RNF144A RNF166 RNF181 RNF207 RNF215 RNF25 RNF7 RNF8 RO60 ROBO3 RPA2 RPA3 RPF2 RPL19 RPL35 RPL35A RPL38 RPL39L RPN1 RPP30 RPP40 RPS6KB2 RRM1 RRM2 RSAD1 RSRC1 RSRP1 RTL6 RTL9 RTP1 RTP3 RUMY1 RUVBL1 RWDD2A S100A1 S100A10 S100A11 S100A13 S100A2 S1PR5 SAAL1 SAC3D1 SACK1C SACK1D SACS SAP25 SAP30 SAP30BP SAPCD1 SARAF SARM1 SBF1 SBSN SCIN SCN4A SCN4B SCRN2 SCUBE2 SDR39U1 SDS SEC31B SEC62 SELENBP1 SELENOO SELENOT SELENOW SEM1 SEMA7A SEPHS2 SERBP1 SERPINA6 SERPINE1 SERPINH1 SET SETD4 SETDB2 SF3B6 SGK2 SGO1 SGO2 SGSM2 SGSM3 SH2B1 SH3BGRL3 SH3GLB2 SHCBP1 SHH SIAH2 SIDT2 SIGMAR1 SINHCAF SIVA1 SIX2 SKA1 SKA2 SKA3 SLAMF9 SLBP SLC12A4 SLC17A1 SLC17A4 SLC20A1 SLC22A10 SLC22A15 SLC22A16 SLC22A24 SLC22A9 SLC25A34 SLC25A39 SLC25A45 SLC26A1 SLC30A4 SLC30A7 SLC35A2 SLC35E4 SLC35F4 SLC35G3 SLC44A4 SLC45A2 SLC51B SLC5A3 SLC60A2 SLC6A12 SLCO1B1 SLITRK6 SMARCE1 SMC4 SMCO2 SMIM10L1 SMIM15 SMIM18 SMIM21 SMLR1 SMN1 SMPD4 SMS SMTN SMU1 SMYD1 SMYD5 SNAI2 SNAPC4 SNAPC5 SNAPIN SNCB SNED1 SNRNP70 SNRPA SNRPD1 SNRPD2 SNRPF SNRPG SNX1 SNX11 SNX17 SNX29 SOX12 SOX17 SPACA6 SPAG5 SPANXN3 SPATA19 SPATA20 SPATA31C1 SPATA31D3 SPATA9 SPC24 SPC25 SPDL1 SPEG SPESP1 SPHK1 SPHK2 SPIN2B SPINDOC SPINK7 SPINT4 SPMIP5 SPNS1 SPOCD1 SPOCK1 SPPL2B SPRN SPSB3 SRGAP3 SRM SRPK1 SRPRB SRPX SRSF5 SRSF9 SRY SSBP1 SSBP2 SSR3 SSTR2 SSX4 ST14 ST3GAL4 ST6GALNAC3 STC2 STK11IP STK25 STK36 STOML2 STRAP STRIT1 STUB1 STXBP6 STYX SUFU SUGCT SULT1A2 SULT1C3 SUMO2 SUMO3 SUPT4H1 SUSD5 SUV39H1 SYCE2 SYMPK SYNCRIP SYNGR1 SYT5 SYT8 SZRD1 SZT2 TAC4 TACC3 TACO1 TAF1C TAF6L TAF9 TAFAZZIN TAGLN3 TAS2R13 TAS2R3 TAS2R30 TAS2R42 TAS2R46 TAS2R50 TAS2R8 TAS2R9 TBC1D17 TBC1D22B TBC1D26 TBCA TBCC TBP TBX4 TCF19 TCF21 TCF25 TCIRG1 TDRD12 TEAD4 TEDC2 TELO2 TEN1 TEP1 TEPSIN TEX10 TEX101 TEX13A TEX13B TEX19 TF TFAM TFG TFR2 TGFB1I1 TGFBI TGIF2-RAB5IF TGIF2LY TGM3 TGM4 THOC7 THRA TICRR TIGAR TIMM17B TIMM23 TIMM44 TIMM8A TIMMDC1 TIRAP TK1 TMA16 TMCO5A TMEM106C TMEM126A TMEM129 TMEM132A TMEM134 TMEM143 TMEM158 TMEM171 TMEM175 TMEM177 TMEM185A TMEM218 TMEM222 TMEM234 TMEM237 TMEM244 TMEM259 TMEM271 TMEM44 TMEM45B TMEM63A TMEM8B TMEM94 TMLHE TMPO TMPRSS11A TMPRSS11B TMPRSS5 TMSB10 TMSB4Y TMT1A TMTC1 TMTC3 TMUB2 TNF TNFRSF4 TNFSF10 TNFSF13 TNFSF4 TNK2 TNMD TNNI2 TNPO3 TNS1 TOM1L2 TOMM5 TOMM70 TPBG TPGS1 TPI1 TPM4 TPMT TPRA1 TPRKB TPX2 TRABD TRAPPC3 TRAPPC6A TRHDE TRIAP1 TRIM25 TRIM31 TRIM42 TRIM43 TRIM43B TRIM59 TRIM66 TRIM68 TRIM73 TRMT1 TRMT10C TRMT112 TRMT2A TRMU TROAP TRPA1 TRPT1 TRUB1 TSC2 TSC22D2 TSEN54 TSPYL2 TSSC4 TSTD3P TTK TTL TTPA TTPAL TTYH3 TUBA1B TUBA1C TUBB TUBB6 TUBG1 TUBGCP6 TWF1 TWIST2 TWNK UAP1L1 UBALD1 UBAP2 UBE2C UBE2E1 UBE2E2 UBE2H UBE2K UBE2R2 UBE2S UBE2T UBE2V2 UBE4B UBQLN3 UBTD2 UBXN11 UCKL1 UCMA UCN2 UGP2 UGT2B10 UGT2B11 UGT2B17 UHRF1 UHRF2 ULK1 UMPS UNC119 UNC45A UNG UNKL UROD USF3 USP17L3 USP18 USP35 USP5 USP54 VAMP2 VASH1 VAT1L VCL VDAC1 VEGFC VIM VMA21 VPS16 VPS25 VPS39 VPS9D1 VRK1 VSIG2 VTN VWA2 WASF1 WBP1 WBP11 WDCP WDHD1 WDR37 WDR43 WDR53 WDR6 WDR75 WDR81 WDR90 WDTC1 WHAMM WHR1 WNK2 WNT5B WNT7A WNT8B WRAP73 WWP2 XPC XPOT XRCC3 XXYLT1 YARS2 YBX1 YBX3 YEATS2 YIF1A YJU2B YTHDF2 YWHAZ YY1 ZAR1L ZBTB17 ZBTB20 ZBTB22 ZBTB4 ZBTB40 ZBTB48 ZC2HC1B ZCCHC13 ZCCHC17 ZCRB1 ZFAND2B ZFAND3 ZFP3 ZFPM2 ZFTRAF1 ZFYVE1 ZFYVE27 ZG16 ZGPAT ZIC4 ZKSCAN4 ZMYND15 ZNF133 ZNF134 ZNF184 ZNF205 ZNF264 ZNF276 ZNF280A ZNF316 ZNF329 ZNF335 ZNF35 ZNF365 ZNF366 ZNF414 ZNF416 ZNF460 ZNF513 ZNF540 ZNF544 ZNF563 ZNF589 ZNF593 ZNF598 ZNF639 ZNF692 ZNF699 ZNF713 ZNF76 ZNF804A ZNF83 ZNF844 ZNRD2 ZP3 ZSCAN22 ZWINT ZZEF1 ZZZ3
Column: mmc2.xlsx-Table_S11_mRNA_tRDFs-Unnamed_18
Caption: (LUSC) cohort contained 478 patients and 44 healthy samples. Patients’ information was summarized in **Table S1**  Document S2. Tables S1–S17

Genes (346): ABTB3 ACTL6A ACTL8 AGPAT4 AIM2 ALG3 ANGPT4 ANKRD13B ANKRD33 APCDD1L ASB16 ASPM AUNIP AURKB AWAT2 BEND6 BIRC5 BLM BMAL2 BMF BOP1 BRIP1 BUB1 C10orf90 C11orf24 C1QL4 CA9 CALCOCO1 CALML3 CAVIN1 CBX7 CCBE1 CCDC34 CCIN CCL7 CCNA2 CCNB1 CCNB2 CCNE1 CCT3 CD70 CDA CDC20 CDC25A CDC45 CDCA2 CDCA3 CDCA4 CDCA5 CDCA8 CDCP1 CDH13 CDK1 CDKL5 CDKN2A CDKN3 CDT1 CENPA CENPE CENPH CENPO CENPW CEP55 CFAP20DC CGNL1 CHEK1 CHRNB4 CIP2A CKAP2L CKS1B CKS2 CLDN1 CNPY2 COA6 COXFA4L3 CRY2 CTCFL DAPL1 DBF4 DBN1 DDX53 DEPDC1 DEPDC1B DGKI DLGAP5 DNAAF9 DNAJB4 DNMT3B DNTT DNTTIP1 E2F7 ECE2 ELAVL2 EPHB2 EPOP EPYC ERCC6L ESPL1 FAM171A2 FAM180A FAM43A FANCB FBLN5 FEN1 FGF5 FIBIN FKBP4 FNDC9 FOXE1 FOXL2 FOXM1 FRG2C FRY FSCN1 FSIP2 GABRQ GAPDH GCGR GIP GJA3 GNGT2 GNPNAT1 GPR19 GPR50 GPX8 GTSE1 H2AX H2BW2 HAPLN3 HASPIN HHIPL2 HJURP HMBS HMGA1 HOXA9 HPRT1 HS3ST3A1 HS6ST3 HSPE1 HTR6 IFIT1B IL17C IQCM ISL2 KAT2B KCNG1 KCNK5 KIAA1549L KIF11 KIF15 KIF18A KIF18B KIF1C KIF20A KIF23 KIF2C KIF4A KIFC1 KLF13 KLF17 KLHL1 KNL1 KNSTRN KPNA2 KRT15 KRT4 LHX1 LINGO2 LMNB2 LRRTM1 LY6D MAD2L1 MAGEA11 MAGEB1 MAGEC1 MAST1 MCM10 MCM2 MCM4 MCM6 MCTS2 MELK MFAP2 MIF MIX23 MKI67 MMP14 MRPL12 MRPL15 MRPL3 MRPS12 MRTO4 MS4A2 MTARC2 MTFR2 MTHFD2 MTMR10 MYBL2 MYCN MYH8 MYL7 NABP2 NATD1 NCAPD2 NCAPG NCAPH NDC80 NDP NEIL3 NKX6-1 NME1 NOP2 NOPCHAP1 NTRK2 NUF2 NUSAP1 OR2D2 OR2H2 ORC6 OTX2 PARPBP PATE4 PAX3 PCLAF PDLIM4 PFDN2 PFDN6 PFN2 PHACTR1 PITX1 PKMYT1 PLAU PLCZ1 PLEK2 PLK1 PLK4 POLQ POLR1G POU5F1B PPAT PRAC2 PRC1 PRR11 PSAT1 PTPN5 PTPRQ PTTG1 RACGAP1 RAD51AP1 RAD54L RAET1L RD3 REDIC1 RFC4 RFX8 RGS20 RHNO1 RNASEH2A RPP40 RRM2 RUMY2 S100A2 S100A5 S1PR5 SACK1D SBSN SELENBP1 SEM1 SEMA7A SERPINH1 SGO1 SINHCAF SKA1 SKA3 SLAMF9 SLC25A39 SLC26A4 SLC35A2 SLC35F4 SMCO2 SMIM21 SNCB SOX12 SOX17 SPAG5 SPC24 SPC25 SPDL1 SPDYA SPMIP5 SPOCK1 SRM SRPX SRY SSTR2 ST6GALNAC3 STK32A STRIP2 STXBP6 TACC3 TAGLN3 TAS2R46 TAS2R8 TDRD12 TEDC2 TEF TICRR TIMM8A TK1 TMEM158 TMEM171 TMEM244 TMPRSS11A TMTC1 TNFSF13 TNFSF4 TNS1 TOM1L2 TPBG TPI1 TPX2 TRHDE TRIM43 TRIM43B TRIM59 TROAP TRPA1 TRPC5 TTK TUBA1C TUBB6 TUBG1 TWNK UBE2C UBE2S UCMA UCN2 UHRF1 VAMP2 VIM WASF1 WNK2 WNT7A ZIC4 ZNF365 ZWINT
Column: mmc2.xlsx-Table_S12_DEG_tRDF_signature-TableS12_DEG_correlation_with_tRDF_signatures
Caption: (LUSC) cohort contained 478 patients and 44 healthy samples. Patients’ information was summarized in **Table S1**  Document S2. Tables S1–S17

Genes (31): ADCK5 ANGPT4 ANGPTL1 ANKRD33 BMPR2 CAVIN1 CCBE1 CCDC194 CHAT CPA3 DEPTOR FAM171A2 GRID1 HTR6 IFNL1 IFNL2 IFNL3 LRRTM1 MS4A2 MX2 NKX6-1 NOVA1 RBMS2 RD3 SNTG2 SOX17 STON1 STXBP6 TRIM43B WNT7A ZIC4
Column: mmc2.xlsx-Table_S12_DEG_tRDF_signature-Unnamed_7
Caption: (LUSC) cohort contained 478 patients and 44 healthy samples. Patients’ information was summarized in **Table S1**  Document S2. Tables S1–S17

Genes (300): ABTB3 ACTL6A ACTL8 AGPAT4 AIM2 ALG3 ANGPT4 ANGPTL1 ANKRD13B ANKRD33 APCDD1L ASB16 ASPM AURKB AWAT2 BEND6 BIRC5 BLM BMAL2 BMF BMPR2 BOP1 BRIP1 BUB1 C10orf90 C11orf24 C1QL4 CA9 CALCOCO1 CALML3 CBX7 CCBE1 CCDC34 CCIN CCL7 CCNA2 CCNB1 CCNE1 CCT3 CD70 CDA CDC20 CDC25A CDC45 CDCA2 CDCA3 CDCA8 CDCP1 CDH13 CDK1 CDKL5 CDKN2A CDT1 CENPA CENPE CENPH CEP55 CGNL1 CHAT CHEK1 CHRNB4 CKAP2L CKS1B CNPY2 COA6 COXFA4L3 CPA3 CRY2 CTCFL DAPL1 DBF4 DBN1 DDX53 DEPDC1 DEPDC1B DEPTOR DGKI DLGAP5 DNAJB4 DNMT3B DNTT DNTTIP1 E2F7 ECE2 ELAVL2 EPHB2 EPYC ERCC6L ESPL1 FAM180A FAM43A FANCB FBLN5 FEN1 FGF5 FIBIN FKBP4 FNDC9 FOXL2 FOXM1 FRG2C FRY FSCN1 FSIP2 GABRQ GAPDH GIP GJA3 GNGT2 GPR19 GPR50 GPX8 GRID1 GTSE1 HAPLN3 HHIPL2 HJURP HMBS HOXA9 HPRT1 HS3ST3A1 HS6ST3 HSPE1 HTR6 IFIT1B IFNL1 IFNL2 IFNL3 ISL2 KAT2B KCNG1 KCNK5 KIAA1549L KIF11 KIF15 KIF18A KIF18B KIF1C KIF20A KIF23 KIF2C KIF4A KIFC1 KLF13 KLF17 KLHL1 KNSTRN KPNA2 KRT15 KRT4 LHX1 LINGO2 LMNB2 LRRTM1 LY6D MAD2L1 MAGEA11 MAGEB1 MAGEC1 MAST1 MCM10 MCM2 MCM4 MCM6 MELK MKI67 MMP14 MRPL15 MRPL3 MRPS12 MS4A2 MTFR2 MTHFD2 MTMR10 MX2 MYBL2 MYCN MYH8 MYL7 NABP2 NCAPD2 NCAPG NCAPH NDC80 NDP NEIL3 NKX6-1 NOP2 NOVA1 NTRK2 NUF2 NUSAP1 OR2D2 OR2H2 ORC6 OTX2 PARPBP PAX3 PDLIM4 PFDN2 PHACTR1 PITX1 PKMYT1 PLAU PLCZ1 PLEK2 PLK1 PLK4 POLQ PPAT PRC1 PRR11 PSAT1 PTPN5 PTTG1 RACGAP1 RAD51AP1 RAD54L RAET1L RBMS2 RD3 REDIC1 RFC4 RGS20 RHNO1 RNASEH2A RPP40 RRM2 S100A5 S1PR5 SACK1D SBSN SELENBP1 SEMA7A SERPINH1 SKA1 SKA3 SLAMF9 SLC25A39 SLC26A4 SLC35A2 SLC35F4 SMIM21 SNCB SNTG2 SOX12 SOX17 SPAG5 SPC24 SPC25 SPDL1 SPDYA SPMIP5 SPOCK1 SRM SRPX SSTR2 ST6GALNAC3 STK32A STON1 STRIP2 STXBP6 TACC3 TAGLN3 TAS2R46 TEF TICRR TIMM8A TK1 TMEM158 TMEM171 TMEM244 TMPRSS11A TMTC1 TNFSF4 TNS1 TOM1L2 TPBG TPI1 TPX2 TRHDE TRIM43 TROAP TRPA1 TRPC5 TTK TUBA1C TUBB6 TUBG1 UBE2C UBE2S UCMA UHRF1 VIM WASF1 WNK2 WNT7A ZIC4 ZNF365 ZWINT
Column: mmc2.xlsx-Table_S13_mutation_mRNA-Table_S13_Mutation_frequnecy_of_six_tRDFs_correlated_genes
Caption: (LUSC) cohort contained 478 patients and 44 healthy samples. Patients’ information was summarized in **Table S1**  Document S2. Tables S1–S17

Genes (31): BUB1 CALML3 CCNA2 CCNB1 CCNE1 CDC20 CDC25A CDC45 CDK1 CDKN2A CHEK1 DBF4 ESPL1 FEN1 FOXM1 GTSE1 MAD2L1 MCM2 MCM4 MCM6 MYBL2 ORC6 PKMYT1 PLCZ1 PLK1 PTTG1 RFC4 RNASEH2A RRM2 SPDYA TTK
Column: mmc2.xlsx-Table_S14_KEGG-Table_S14_KEGG_pathway_enrichment_from_mutated_genes
Caption: (LUSC) cohort contained 478 patients and 44 healthy samples. Patients’ information was summarized in **Table S1**  Document S2. Tables S1–S17

Genes (299): ABTB3 ACTL6A ACTL8 AGPAT4 AIM2 ALG3 ANGPT4 ANGPTL1 ANKRD13B ANKRD33 APCDD1L ASB16 ASPM AURKB AWAT2 BEND6 BIRC5 BLM BMAL2 BMF BMPR2 BOP1 BRIP1 BUB1 C10orf90 C11orf24 C1QL4 CA9 CALCOCO1 CALML3 CBX7 CCBE1 CCDC34 CCIN CCL7 CCNA2 CCNB1 CCNE1 CCT3 CD70 CDA CDC20 CDC25A CDC45 CDCA2 CDCA3 CDCA8 CDCP1 CDH13 CDK1 CDKL5 CDKN2A CDT1 CENPA CENPE CENPH CEP55 CGNL1 CHAT CHEK1 CHRNB4 CKAP2L CKS1B CNPY2 COA6 COXFA4L3 CPA3 CRY2 CTCFL DAPL1 DBF4 DBN1 DEPDC1 DEPDC1B DEPTOR DGKI DLGAP5 DNAJB4 DNMT3B DNTT DNTTIP1 E2F7 ECE2 ELAVL2 EPHB2 EPYC ERCC6L ESPL1 FAM180A FAM43A FANCB FBLN5 FEN1 FGF5 FIBIN FKBP4 FNDC9 FOXL2 FOXM1 FRG2C FRY FSCN1 FSIP2 GABRQ GAPDH GIP GJA3 GNGT2 GPR19 GPR50 GPX8 GRID1 GTSE1 HAPLN3 HHIPL2 HJURP HMBS HOXA9 HPRT1 HS3ST3A1 HS6ST3 HSPE1 HTR6 IFIT1B IFNL1 IFNL2 IFNL3 ISL2 KAT2B KCNG1 KCNK5 KIAA1549L KIF11 KIF15 KIF18A KIF18B KIF1C KIF20A KIF23 KIF2C KIF4A KIFC1 KLF13 KLF17 KLHL1 KNSTRN KPNA2 KRT15 KRT4 LHX1 LINGO2 LMNB2 LRRTM1 LY6D MAD2L1 MAGEA11 MAGEB1 MAGEC1 MAST1 MCM10 MCM2 MCM4 MCM6 MELK MKI67 MMP14 MRPL15 MRPL3 MRPS12 MS4A2 MTFR2 MTHFD2 MTMR10 MX2 MYBL2 MYCN MYH8 MYL7 NABP2 NCAPD2 NCAPG NCAPH NDC80 NDP NEIL3 NKX6-1 NOP2 NOVA1 NTRK2 NUF2 NUSAP1 OR2D2 OR2H2 ORC6 OTX2 PARPBP PAX3 PDLIM4 PFDN2 PHACTR1 PITX1 PKMYT1 PLAU PLCZ1 PLEK2 PLK1 PLK4 POLQ PPAT PRC1 PRR11 PSAT1 PTPN5 PTTG1 RACGAP1 RAD51AP1 RAD54L RAET1L RBMS2 RD3 REDIC1 RFC4 RGS20 RHNO1 RNASEH2A RPP40 RRM2 S100A5 S1PR5 SACK1D SBSN SELENBP1 SEMA7A SERPINH1 SKA1 SKA3 SLAMF9 SLC25A39 SLC26A4 SLC35A2 SLC35F4 SMIM21 SNCB SNTG2 SOX12 SOX17 SPAG5 SPC24 SPC25 SPDL1 SPDYA SPMIP5 SPOCK1 SRM SRPX SSTR2 ST6GALNAC3 STK32A STON1 STRIP2 STXBP6 TACC3 TAGLN3 TAS2R46 TEF TICRR TIMM8A TK1 TMEM158 TMEM171 TMEM244 TMPRSS11A TMTC1 TNFSF4 TNS1 TOM1L2 TPBG TPI1 TPX2 TRHDE TRIM43 TROAP TRPA1 TRPC5 TTK TUBA1C TUBB6 TUBG1 UBE2C UBE2S UCMA UHRF1 VIM WASF1 WNK2 WNT7A ZIC4 ZNF365 ZWINT
Column: mmc2.xlsx-Table_S14_KEGG-Unnamed_6
Caption: (LUSC) cohort contained 478 patients and 44 healthy samples. Patients’ information was summarized in **Table S1**  Document S2. Tables S1–S17

Genes (96): AIM2 ANGPT4 ANKRD55 ARHGAP22 ASGR1 ASGR2 BANK1 BIRC3 BLK C5AR2 CCDC102B CCL14 CCL7 CCL8 CCR10 CCR3 CCR7 CD160 CD19 CD22 CD247 CD37 CD38 CD3E CD40LG CD70 CD79A CD96 CDA CDC25A CDHR1 CMKLR2 COL8A2 CPA3 CR2 CSF1 CSF3R CXCL13 CXCL5 CXCR5 DHX58 EBI3 ETS1 FAM174B FBXL8 FCER1A GNLY GPR18 GPR19 GRAP2 GZMK GZMM HAL HCK HDC HIC1 HRH1 IL5 IL7R IRF8 KCNA3 KIR3DL2 KLRB1 KLRC3 LAT LIME1 MAGEA11 MAST1 MS4A2 MYB NCOR2 NCR3 P2RY10 PIK3IP1 PLA1A PMCH REN RSAD2 S1PR5 SEC31B SKA1 SMPD3 STXBP6 TCL1A TEC TEP1 TNFRSF10C TNFRSF13B TNFRSF4 TPSAB1 UGT2B17 VPREB3 WNT5B WNT7A ZBTB10 ZNF286A
Column: mmc2.xlsx-Table_S16_tRDFs_immune_genes-Unnamed_1
Caption: (LUSC) cohort contained 478 patients and 44 healthy samples. Patients’ information was summarized in **Table S1**  Document S2. Tables S1–S17

Paper: PMC9307607
